Gene lists read by software from the paper's tables and supplementary files (Rummagene). Names were converted to human gene symbols, whatever the organism studied; row order is not kept.

Genes (25): IFIT3, C2, OAS2, OASL, RSAD2, IFI44L, IFI44, IFITM3, LAMP3, IRF7, OAS1, TNFSF10, PLSCR1, TAP1, XAF1, LGALS3BP, IFI35, IFIT1, ISG15, GBP1, SERPING1, LY6E, MX1, IFI6, APOBEC3B
Column: ART-67-2713-s001.docx-3-Unnamed_0
Caption: Supplementary Figure 1. Change in BILAG Global Scores after treatment Supplementary Figure 2. Change in SLEDAI Total Scores after treatment Supplementary Table 1. Adverse events Supplementary Table 2. Most common adverse events by treatment Supplementary Table 3. Mean (SD) Serum AMG 811 PK Parameters Following Single SC and IV Dosing in SLE Subjects Supplementary Table 4. Overlap of genes in three IFN signatures  Click here for additional data file

Paper: PMC5054935
